Paper: PMC8980718 (part 1 of 3)
Gene lists read by software from the paper's tables and supplementary files (Rummagene). Names were converted to human gene symbols, whatever the organism studied; row order is not kept.

Column: DataSheet1.xlsx-Supplemental_Table_S3-Unnamed_0
Caption: Click here for additional data file
Genes (1427): A1BG, AAMDC, ABCA1, ABCA3, ABCA7, ABCB1, ABCB11, ABCC3, ACAT2, ACOT13, ACOT9, ACSM3, ACTA2, ACTB, ACTBL2, ACTG2, ADAM19, ADAMTS1, ADAMTS5, ADAMTS6, ADAMTS9, ADAMTSL1, ADGRF1, ADI1, ADIRF, ADISSP, ADK, ADORA2B, ADRM1, AEBP1, AFP, AHSA1, AIF1L, AIFM2, AIMP1, AIMP2, AK2, AK4, AK5, AK6, AKAP1, AKAP12, AKR1B1, AKR1B10, ALDH1A3, ALDOA, ALPK2, ALPK3, ANGPTL4, ANKRD1, ANKRD11, ANKRD13A, ANKRD45, ANLN, ANOS1, ANP32B, ANPEP, ANXA1, ANXA10, ANXA11, ANXA13, ANXA2, ANXA3, ANXA6, ANXA8L1, AP1M2, AP1S3, APBB1IP, APOA1, APOBEC3C, APOLD1, AREG, ARG2, ARHGAP11A, ARHGAP18, ARHGAP22, ARHGAP29, ARHGDIB, ARID5B, ARL4A, ARL4C, ARLN, ARPC1A, ARPC3, ARSJ, ASB2, ASF1A, ASF1B, ASNS, ASPM, ATAD2, ATAD5, ATP1B1, ATP1B3, ATP2B1, ATP2B4, ATP5F1C, ATP5MC1, ATP5MC3, ATP5MF, ATP5PO, AURKA, AURKB, AVEN, B2M, B3GALT5, B4GALT1, BAG2, BAMBI, BBC3, BCL2L12, BDH2, BDKRB1, BDNF, BEX1, BEX2, BGN, BHLHE40, BHLHE41, BIK, BIRC3, BIRC5, BLVRA, BLVRB, BMF, BMP4, BMPER, BNIP3, BPGM, BRCA2, BRIX1, BTG1, BTG2, BTG3, BUB1, BUB1B, BUB3, BZW2, C12orf75, C1QBP, C1orf54, C1orf56, C21orf58, C6orf132, C8orf88, CACYBP, CALD1, CALM1, CALM2, CAMK1, CAMK2N1, CAPG, CASP3, CAV1, CAVIN3, CBR1, CBR3, CCBE1, CCDC112, CCDC34, CCDC80, CCDC81, CCDC85B, CCDC86, CCL2, CCL20, CCL26, CCL5, CCN1, CCN2, CCNA2, CCNB1, CCNB2, CCND2, CCNE2, CCNH, CCPG1, CCT2, CCT5, CCT8, CD200, CD40, CD63, CD68, CD70, CD82, CD9, CDC123, CDC20, CDC42EP3, CDC42SE1, CDC45, CDC5L, CDC6, CDCA2, CDCA3, CDCA4, CDCA5, CDCA7L, CDCA8, CDH11, CDH13, CDH4, CDH6, CDH8, CDK1, CDKN1A, CDKN1C, CDKN2B, CDKN3, CEBPB, CENPA, CENPE, CENPF, CENPH, CENPK, CENPM, CENPN, CENPU, CENPV, CENPW, CEP15, CEP170, CEP55, CFAP298, CFAP58, CFH, CFL2, CFTR, CHAC1, CHCHD10, CHCHD6, CHEK1, CHIC2, CHORDC1, CHST2, CIP2A, CITED2, CITED4, CKAP2, CKAP2L, CKB, CKS1B, CKS2, CLDN11, CLDN2, CLDN6, CLEC11A, CLEC4E, CLMB, CLMP, CLSPN, CLU, CMBL, CMSS1, CNN1, CNRIP1, COA4, COBLL1, COL12A1, COL1A1, COL1A2, COL3A1, COL4A4, COL5A1, COL6A1, COL6A2, COL6A3, COMMD4, COPRS, COPS3, COPS5, COPS6, COPZ2, COTL1, COX5A, COX7A1, COX7B, COXFA4L3, CPA4, CPE, CRABP2, CRB3, CREB3L1, CREB5, CRIP2, CRYAB, CSF2, CSRP2, CTHRC1, CTNNAL1, CTNNB1, CTPS1, CTSC, CTSL, CX3CL1, CXCL1, CXCL11, CXCL16, CXCL2, CXCL3, CXCL5, CXCL6, CXCL8, CYBA, CYC1, CYCS, CYP1B1, CYP27A1, CYSTM1, CYTL1, DAB2, DAD1, DBF4, DCAF13, DCBLD1, DCLK2, DCN, DCTPP1, DDIT3, DDIT4, DDR1, DDR2, DDX39A, DEK, DENND2A, DEPDC1, DEPP1, DERA, DESI1, DHCR24, DHFR, DHRS3, DHRS7, DIAPH3, DIRAS3, DIXDC1, DKC1, DKK1, DLG1, DLGAP5, DNAJA1, DNAJB11, DNAJC1, DNAJC11, DNAJC2, DNAJC21, DNAJC9, DNASE1L1, DNMT1, DNTTIP2, DOCK5, DPM1, DPYSL3, DRC10, DRG1, DRGX, DSC2, DSC3, DSEL, DTYMK, DUSP1, DUSP10, DUSP11, DUSP14, DUSP4, DUSP5, DUT, DYNLL1, E2F7, EBNA1BP2, EBP, ECH1, ECI2, ECSCR, EDN1, EDN2, EEF1A2, EEF1B2, EEF1E1, EFNA1, EHF, EIF2B3, EIF2S1, EIF3E, EIF4EBP1, EIF5, EIF5A, EIF5A2, EIF5AL1, EIF6, ELF3, ELL2, ELOC, ELOVL6, EMB, EMC2, EMC3, EMC7, EMG1, EMP1, EMP2, EMX2, ENC1, ENG, ENO1, ENO2, EPB41L2, EPDR1, EPHX1, EPPK1, EPS8L1, ERCC6L, ERRFI1, ESD, ESF1, ESM1, ETFB, ETHE1, ETS2, EXO1, EXOSC2, EXOSC3, EXOSC8, EXTL2, EZH2, EZR, F3, FABP4, FABP5, FAM107B, FAM111B, FAM162A, FAM216A, FAM227A, FANCI, FAT3, FBL, FBN1, FBN2, FBXO10, FBXO2, FBXO32, FBXO5, FDFT1, FEN1, FERMT2, FEZ1, FGD4, FGF1, FGF11, FGF12, FGF5, FH, FHL1, FHL2, FIBCD1, FIBIN, FIGN, FILIP1L, FKBP11, FKBP1B, FLG, FLI1, FLNB, FLNC, FLRT2, FLT1, FNIP2, FOSL1, FOXA1, FOXC1, FOXC2, FOXD1, FOXM1, FRMD4A, FRMD6, FSD1, FST, FSTL3, FUCA2, FUOM, FXYD1, FXYD2, FXYD5, G0S2, GADD45A, GADD45B, GAL, GALE, GALNT6, GAPDH, GCHFR, GCNT2, GCNT3, GDF15, GDF5, GDNF, GFRA1, GGCT, GGH, GINS2, GLIPR1, GLRX, GLRX3, GLUL, GMNN, GMPPB, GNG11, GNL2, GNL3, GNPNAT1, GOLGB1, GOPC, GOSR2, GPAT3, GPATCH11, GPATCH4, GPN1, GPN3, GPR68, GPR87, GPRC5A, GPRC5C, GPX3, GRB14, GREM1, GRPEL1, GSTM3, GSTO1, GSTP1, GTF3A, GTPBP4, GTSE1, GYPC, H1-0, H1-1, H1-2, H1-3, H1-4, H1-5, H2AC20, H2AC25, H2AC6, H2AJ, H2AZ1, H2BC5, H2BC9, H4C3, H4C8, HACD1, HAPLN1, HAS2, HAS3, HBD, HBEGF, HCCS, HCFC1R1, HECW2, HELLS, HERPUD1, HES1, HEXB, HHIP, HILPDA, HIRIP3, HIVEP2, HJURP, HLA-B, HLA-DMB, HMBS, HMCN1, HMGA1, HMGA2, HMGB1, HMGB2, HMGB3, HMGN2, HMMR, HMOX1, HMOX2, HMSD, HNRNPA1, HNRNPA2B1, HNRNPD, HNRNPDL, HNRNPH1, HOMER2, HOXA3, HOXA9, HOXB5, HOXC8, HOXC9, HOXD11, HS3ST1, HSP90AA1, HSP90AB1, HSP90B1, HSPA5, HSPA8, HSPB1, HSPB6, HSPD1, HSPE1, HTATIP2, HTRA1, HYI, ICAM1, ICAM3, ID1, ID2, ID3, ID4, IER2, IFI16, IFI27, IFITM2, IFRD2, IFT25, IFT57, IGDCC4, IGFBP2, IGFBP3, IGFBP4, IGFBP5, IGFBP6, IGFBP7, IGSF3, IL11, IL1B, IL32, IL6, ILF2, ILK, IMPDH2, INA, INAVA, INHBA, INPP4B, INSIG1, IQGAP3, IRF1, IRS2, IRX2, IRX3, ISG15, ITGA11, ITGA2, ITGA4, ITGA6, ITGAE, ITGB3BP, ITGB8, JADE1, JAG1, JCAD, JUN, JUNB, KCNG1, KCNJ15, KCNJ16, KCNK6, KCNMA1, KCTD20, KDELR3, KHDRBS3, KIF11, KIF15, KIF18A, KIF20A, KIF20B, KIF22, KIF23, KIF2C, KIF4A, KIF5B, KITLG, KLF2, KLF5, KLHL24, KLHL5, KNL1, KNSTRN, KPNA2, KRT17, KRT18, KRT19, KRT7, KRT71, KRT72, KRT8, KRT80, KRT81, KRTAP2-3, L1CAM, L3HYPDH, LACTB2, LAMB3, LAMC2, LARP6, LAYN, LBH, LDHA, LDHB, LDLR, LFNG, LGALS1, LGALS3, LHX1, LIF, LIMA1, LIMCH1, LIMD2, LIMS2, LMCD1, LMNB1, LMO4, LMO7, LMOD1, LOX, LPP, LPXN, LRATD2, LRP1, LRRC17, LRRC32, LRRC75A, LRRC8A, LSAMP, LSM3, LTB, LTBP1, LUM, LY6K, LYAR, LYPD1, MACC1, MACIR, MAD2L1, MAF, MAFF, MAGEH1, MAGOH, MAL, MAL2, MALL, MAMDC2, MANF, MAP1A, MAP1LC3A, MAP1LC3B, MAP1LC3B2, MAP3K7CL, MATN2, MCAM, MCC, MCFD2, MCM10, MCM3, MCM7, MDH1, MDH2, MDK, MDM2, MECOM, MELK, MELTF, MEST, MFAP2, MFAP5, MFHAS1, MFSD2A, MGARP, MGLL, MGST1, MKI67, MLKL, MLLT11, MLPH, MMP1, MMP15, MMP23B, MMP7, MNS1, MOK, MORC4, MPV17L, MRPL1, MRPL11, MRPL12, MRPL13, MRPL15, MRPL16, MRPL17, MRPL18, MRPL2, MRPL21, MRPL22, MRPL24, MRPL3, MRPL32, MRPL4, MRPL40, MRPL41, MRPL42, MRPL58, MRPS14, MRPS18C, MRPS6, MRPS7, MRTO4, MSC, MSH6, MSX1, MT-ND2, MT1E, MT1F, MT1X, MT2A, MTHFD2, MTX1, MXRA8, MYBL2, MYC, MYDGF, MYEOV, MYL12A, MYL12B, MYL6, MYL9, MYO10, MYO5B, NAA20, NABP1, NANS, NASP, NAV3, NCAM1, NCAPG, NCAPG2, NCEH1, NCF2, NCKAP5, NCOA7, NDN, NDNF, NDUFA12, NDUFA9, NDUFAB1, NDUFAF4, NDUFB3, NDUFB8, NDUFC2, NECTIN4, NEDD9, NEK2, NES, NEURL3, NEXN, NFIB, NFKBIA, NFU1, NIBAN1, NIFK, NIT2, NKAIN4, NLRP1, NLRP11, NMB, NME1, NME4, NNAT, NNMT, NOC3L, NOG, NOP14, NOP16, NOP56, NOP58, NOPCHAP1, NPFFR2, NPM1, NPPB, NQO1, NR2F2, NREP, NRGN, NRIP3, NRP2, NRXN3, NSG1, NT5C, NT5DC2, NT5E, NTN4, NUAK2, NUCB2, NUCLEOLIN, NUDT1, NUDT11, NUDT12, NUDT5, NUF2, NUPR1, NUSAP1, NXT1, OCIAD2, ODAPH, ODC1, OLA1, OLR1, ORC6, ORMDL2, OSTF1, OTUB2, OXTR, PA2G4, PADI2, PAG1, PAICS, PAK1IP1, PAPPA, PARD6G, PARP1, PARP11, PBDC1, PBK, PCDH10, PCDH7, PCLAF, PCMT1, PCNA, PCNT, PCSK1N, PDCD1LG2, PDCL3, PDGFA, PDGFB, PDIA3, PDLIM1, PDLIM3, PDLIM4, PDPN, PDZD11, PDZK1IP1, PEG10, PFDN2, PFKFB3, PFN1, PGK1, PHF19, PHGDH, PHLDA1, PHLDA2, PID1, PIF1, PIMREG, PITX1, PITX2, PKIB, PLAAT3, PLAAT4, PLAT, PLAU, PLAUR, PLCG2, PLCXD2, PLEK2, PLEKHH2, PLIN2, PLK1, PLLP, PLOD2, PLP2, PLPP2, PLPP4, PMAIP1, PMP22, PNMA2, PNO1, PNP, POC1A, PODXL, POLR1F, POLR1G, POLR3G, POLR3K, POPDC3, POSTN, POU2F2, POU3F3, PPARG, PPIB, PPIF, PPIH, PPIL1, PPM1H, PPME1, PPP1R14A, PPP1R15A, PPP1R7, PRADC1, PRAG1, PRC1, PRDX1, PRDX4, PRDX6, PRELID1, PRELID3B, PRICKLE2, PRIM1, PRMT1, PROCR, PROM1, PRR11, PRRX1, PRSS23, PRSS3, PSAT1, PSIP1, PSMA1, PSMA3, PSMA4, PSMA5, PSMB1, PSMB11, PSMB2, PSMB3, PSMB8, PSMB9, PSMC2, PSMC3IP, PSMC4, PSMD6, PSMD7, PSMD8, PSME2, PSMG1, PSRC1, PTGR1, PTK2, PTN, PTPN13, PTPRS, PTTG1, PTX3, PUM3, PXDC1, QPCT, QPRT, RAB11FIP1, RAB27A, RAB31, RAB32, RAB33A, RAC2, RAC3, RAD23A, RAD51AP1, RALA, RAN, RANBP1, RARB, RASGRF2, RASSF4, RBBP8, RBIS, RBP1, RBP7, RCAN1, RCN3, RDH10, REEP4, REEP5, RER1, RETREG1, RFC2, RFC3, RFC5, RFLNB, RFXANK, RGCC, RGMB, RGS10, RGS20, RGS3, RGS4, RGS5, RHEX, RHOB, RHOF, RHOJ, RIN2, RIOK1, RNASEH2A, RNASEH2C, RNASET2, RND1, RND3, RPA3, RPL22L1, RPL39L, RRAD, RRAS, RRM1, RRM2, RRP15, RRP7A, RRS1, RSU1, RTCA, RTKN2, RTRAF, RTTN, RUVBL1, S100A10, S100A11, S100A13, S100A2, S100A3, S100A4, S1PR3, SAA1, SAA2, SACK1D, SAT1, SBDS, SCD, SCG5, SDC1, SDC2, SDF2L1, SEC11C, SELENOM, SELENOW, SEMA5A, SEMA7A, SERPINB2, SERPINB7, SERPINB8, SERPIND1, SERPINE1, SERPINE2, SERPINH1, SERTAD1, SERTAD4, SFN, SFRP1, SGCD, SGIP1, SGK1, SGO1, SGO2, SH2D4A, SH3KBP1, SHH, SHISA2, SHISA9, SHROOM3, SIGIRR, SIGLEC15, SIPA1L2, SIX1, SKA1, SKA2, SKA3, SKIC8, SKP1, SKP2, SLC12A5, SLC16A12, SLC20A1, SLC20A2, SLC22A3, SLC25A4, SLC25A5, SLC25A51, SLC25A52, SLC26A2, SLC38A5, SLC3A2, SLC43A3, SLC44A1, SLC5A3, SLC7A11, SLC7A2, SLC7A5, SLC8A1, SLITRK4, SLX9, SMAGP, SMC2, SMC3, SMC4, SMCO4, SMIM1, SMIM3, SMOX, SMURF2, SMYD3, SNAI2, SNAPC1, SNN, SNRPA1, SNRPB, SNRPD1, SNW1, SNX10, SNX7, SOCS1, SOD1, SOD2, SORBS2, SOX11, SOX4, SOX9, SPARC, SPC24, SPC25, SPDL1, SPHK1, SPINT1, SPINT2, SPNS2, SPOCD1, SPON2, SPP1, SPRY1, SQLE, SQOR, SRGN, SRI, SRM, SRPX2, SRSF3, SRSF7, SSB, SSBP1, SSBP4, SSC4D, SSR3, SSRP1, ST3GAL1, ST3GAL5, STAT1, STC1, STC2, STING1, STK38L, STMN1, STMN3, STOML2, STRAP, STX12, STXBP6, SUCLG1, SUGCT, SULF1, SULT1C4, SUPT16H, SYCE1L, SYNE1, SYNGR1, SYNPO, SYNPO2, SYT1, SYT11, SYTL2, TACC3, TACSTD2, TAF9, TAGLN, TAGLN2, TAGLN3, TALDO1, TATDN1, TBC1D19, TBX3, TCEAL7, TCF7L1, TCHP, TCIM, TEAD4, TENT5A, TEX30, TFAP2B, TFF3, TFPI2, TGFA, TGFB2, TGFBI, TGFBR1, TGM2, TGS1, THBS2, THSD4, THUMPD3, THY1, TIMM10, TIMM8A, TIMP1, TIMP3, TK1, TLE4, TM4SF1, TM7SF2, TMEM126A, TMEM139, TMEM141, TMEM158, TMEM171, TMEM178A, TMEM18, TMEM181, TMEM233, TMEM237, TMEM54, TMEM70, TMEM92, TMPO, TMPRSS2, TMSB15A, TNC, TNF, TNFAIP2, TNFAIP3, TNFRSF10D, TNFRSF11B, TNFRSF12A, TNFSF10, TNIK, TNNT1, TNS1, TOP2A, TP53BP2, TP53I3, TPM2, TPRKB, TPSG1, TPX2, TRIB3, TRIM55, TRIP13, TRMT10C, TROAP, TRPV2, TSFM, TSPAN2, TSPAN4, TSPO, TSPO2, TSTD1, TTK, TTLL7, TUBA1A, TUBA1B, TUBA1C, TUBA4A, TUBB, TUBB1, TUBB2A, TUBB2B, TUBB4B, TUBB6, TUBG1, TUFT1, TWIST2, TXN, TXN2, TXNIP, TXNRD1, TXNRD2, TYMP, TYMS, UACA, UAP1, UBB, UBE2C, UBE2L3, UBE2S, UBE2T, UCHL1, UCHL3, UCP2, UFD1, UHRF1, ULBP2, UPP1, UQCRB, UQCRC2, USP1, USP53, VAMP5, VCL, VDAC2, VDAC3, VEGFA, VEGFC, VEPH1, VIM, VPS29, VPS53, VSTM1, WDR11, WDR18, WDR76, WEE1, WNK4, WNT5A, WNT5B, WNT7A, WNT7B, WSB2, XRCC4, YBX3, ZBED2, ZFP36L2, ZNF22, ZNF221, ZNF503, ZNF581, ZNF677, ZNF703, ZNF724, ZNF880, ZNRD2, ZWINT

Column: DataSheet1.xlsx-Supplemental_Table_S3-gene
Caption: Click here for additional data file
Genes (1376): A1BG, AAMDC, ABCA1, ABCA3, ABCA7, ABCB1, ABCC3, ACAT2, ACOT13, ACOT9, ACSM3, ACTA2, ACTB, ACTBL2, ACTG2, ADAM19, ADAMTS1, ADAMTS5, ADAMTS6, ADAMTS9, ADAMTSL1, ADGRF1, ADI1, ADIRF, ADISSP, ADK, ADORA2B, ADRM1, AEBP1, AFP, AHSA1, AIF1L, AIFM2, AIMP1, AIMP2, AK2, AK4, AK5, AK6, AKAP12, AKR1B1, ALDH1A3, ALDOA, ALPK2, ALPK3, ANGPTL4, ANKRD1, ANKRD13A, ANKRD45, ANLN, ANOS1, ANP32B, ANPEP, ANXA1, ANXA10, ANXA2, ANXA3, ANXA6, ANXA8L1, AP1M2, AP1S3, APBB1IP, APOA1, APOBEC3C, APOLD1, AREG, ARG2, ARHGAP11A, ARHGAP18, ARHGAP22, ARHGAP29, ARHGDIB, ARID5B, ARL4A, ARL4C, ARLN, ARPC1A, ARPC3, ARSJ, ASB2, ASF1A, ASF1B, ASNS, ASPM, ATAD2, ATAD5, ATP1B1, ATP1B3, ATP2B1, ATP2B4, ATP5F1C, ATP5MC1, ATP5MC3, ATP5MF, ATP5PO, AURKA, AURKB, AVEN, B2M, B3GALT5, B4GALT1, BAG2, BAMBI, BBC3, BCL2L12, BDH2, BDKRB1, BDNF, BEX1, BEX2, BGN, BHLHE40, BHLHE41, BIK, BIRC3, BIRC5, BLVRA, BLVRB, BMF, BMP4, BMPER, BNIP3, BPGM, BRCA2, BRIX1, BTG1, BTG2, BTG3, BUB1, BUB1B, BUB3, BZW2, C12orf75, C1QBP, C1orf54, C1orf56, C21orf58, C6orf132, C8orf88, CACYBP, CALD1, CALM1, CALM2, CAMK1, CAMK2N1, CAPG, CASP3, CAV1, CAVIN3, CBR1, CBR3, CCBE1, CCDC112, CCDC34, CCDC80, CCDC81, CCDC85B, CCDC86, CCL2, CCL20, CCL26, CCL5, CCN1, CCN2, CCNA2, CCNB1, CCNB2, CCND2, CCNE2, CCNH, CCPG1, CCT2, CCT5, CCT8, CD200, CD40, CD63, CD68, CD70, CD82, CD9, CDC123, CDC20, CDC42EP3, CDC42SE1, CDC45, CDC5L, CDC6, CDCA2, CDCA3, CDCA4, CDCA5, CDCA7L, CDCA8, CDH11, CDH13, CDH4, CDH6, CDH8, CDK1, CDKN1A, CDKN1C, CDKN2B, CDKN3, CEBPB, CENPA, CENPE, CENPF, CENPH, CENPK, CENPM, CENPN, CENPU, CENPV, CENPW, CEP15, CEP170, CEP55, CFAP298, CFAP58, CFH, CFL2, CFTR, CHAC1, CHCHD10, CHCHD6, CHEK1, CHIC2, CHORDC1, CHST2, CIP2A, CITED2, CITED4, CKAP2, CKAP2L, CKB, CKS1B, CKS2, CLDN11, CLDN2, CLDN6, CLEC11A, CLEC4E, CLMB, CLMP, CLSPN, CLU, CMBL, CMSS1, CNN1, CNRIP1, COA4, COBLL1, COL12A1, COL1A1, COL1A2, COL3A1, COL4A4, COL5A1, COL6A1, COL6A2, COL6A3, COMMD4, COPRS, COPS3, COPS5, COPS6, COPZ2, COTL1, COX5A, COX7A1, COX7B, COXFA4L3, CPA4, CPE, CRABP2, CRB3, CREB3L1, CREB5, CRIP2, CRYAB, CSF2, CSRP2, CTHRC1, CTNNAL1, CTNNB1, CTPS1, CTSC, CTSL, CX3CL1, CXCL1, CXCL16, CXCL2, CXCL3, CXCL5, CXCL6, CXCL8, CYBA, CYC1, CYCS, CYP1B1, CYP27A1, CYSTM1, CYTL1, DAB2, DAD1, DBF4, DCAF13, DCBLD1, DCLK2, DCN, DCTPP1, DDIT3, DDIT4, DDR1, DDR2, DDX39A, DEK, DENND2A, DEPDC1, DEPP1, DERA, DESI1, DHCR24, DHFR, DHRS3, DHRS7, DIAPH3, DIRAS3, DIXDC1, DKC1, DKK1, DLG1, DLGAP5, DNAJA1, DNAJB11, DNAJC1, DNAJC2, DNAJC9, DNASE1L1, DNMT1, DNTTIP2, DOCK5, DPM1, DPYSL3, DRC10, DRG1, DSC2, DSC3, DSEL, DTYMK, DUSP1, DUSP10, DUSP14, DUSP4, DUSP5, DUT, DYNLL1, E2F7, EBNA1BP2, EBP, ECH1, ECI2, ECSCR, EDN1, EDN2, EEF1A2, EEF1B2, EEF1E1, EFNA1, EHF, EIF2B3, EIF2S1, EIF3E, EIF4EBP1, EIF5, EIF5A, EIF5AL1, EIF6, ELF3, ELL2, ELOC, ELOVL6, EMB, EMC2, EMC3, EMC7, EMG1, EMP1, EMP2, EMX2, ENC1, ENG, ENO1, ENO2, EPB41L2, EPDR1, EPHX1, EPPK1, EPS8L1, ERCC6L, ERRFI1, ESD, ESF1, ESM1, ETFB, ETHE1, ETS2, EXO1, EXOSC2, EXOSC3, EXOSC8, EXTL2, EZH2, EZR, F3, FABP4, FABP5, FAM107B, FAM111B, FAM162A, FAM216A, FAM227A, FANCI, FAT3, FBL, FBN1, FBN2, FBXO2, FBXO32, FBXO5, FDFT1, FEN1, FERMT2, FEZ1, FGD4, FGF1, FGF5, FH, FHL1, FHL2, FIBCD1, FIBIN, FIGN, FILIP1L, FKBP11, FKBP1B, FLG, FLI1, FLNC, FLRT2, FLT1, FNIP2, FOSL1, FOXA1, FOXC1, FOXC2, FOXD1, FOXM1, FRMD4A, FRMD6, FSD1, FST, FSTL3, FUCA2, FUOM, FXYD1, FXYD2, FXYD5, G0S2, GADD45A, GADD45B, GAL, GALE, GALNT6, GAPDH, GCHFR, GCNT2, GCNT3, GDF15, GDF5, GDNF, GFRA1, GGCT, GGH, GINS2, GLIPR1, GLRX, GLRX3, GLUL, GMNN, GMPPB, GNG11, GNL2, GNL3, GNPNAT1, GOLGB1, GOPC, GOSR2, GPAT3, GPATCH11, GPATCH4, GPN1, GPN3, GPR68, GPR87, GPRC5A, GPRC5C, GPX3, GRB14, GREM1, GRPEL1, GSTM3, GSTO1, GSTP1, GTF3A, GTSE1, GYPC, H1-0, H1-1, H1-2, H1-3, H1-4, H1-5, H2AC20, H2AC25, H2AC6, H2AJ, H2AZ1, H2BC5, H2BC9, H4C3, H4C8, HACD1, HAPLN1, HAS2, HAS3, HBD, HBEGF, HCCS, HCFC1R1, HECW2, HELLS, HERPUD1, HES1, HEXB, HHIP, HILPDA, HIRIP3, HIVEP2, HJURP, HLA-B, HLA-DMB, HMBS, HMCN1, HMGA1, HMGA2, HMGB1, HMGB2, HMGB3, HMGN2, HMMR, HMOX1, HMOX2, HMSD, HNRNPA1, HNRNPA2B1, HNRNPD, HNRNPDL, HNRNPH1, HOMER2, HOXA3, HOXA9, HOXB5, HOXC8, HOXC9, HOXD11, HS3ST1, HSP90AA1, HSP90AB1, HSP90B1, HSPA5, HSPA8, HSPB1, HSPB6, HSPD1, HSPE1, HTATIP2, HTRA1, HYI, ICAM1, ICAM3, ID1, ID2, ID3, ID4, IER2, IFI16, IFI27, IFITM2, IFRD2, IFT57, IGDCC4, IGFBP2, IGFBP3, IGFBP4, IGFBP5, IGFBP6, IGFBP7, IGSF3, IL11, IL1B, IL32, IL6, ILF2, ILK, IMPDH2, INA, INAVA, INHBA, INPP4B, INSIG1, IQGAP3, IRF1, IRS2, IRX2, IRX3, ISG15, ITGA11, ITGA2, ITGA4, ITGA6, ITGAE, ITGB3BP, ITGB8, JADE1, JAG1, JCAD, JUN, JUNB, KCNG1, KCNJ15, KCNJ16, KCNK6, KCNMA1, KCTD20, KDELR3, KHDRBS3, KIF11, KIF15, KIF18A, KIF20A, KIF20B, KIF22, KIF23, KIF2C, KIF4A, KIF5B, KITLG, KLF2, KLF5, KLHL24, KLHL5, KNL1, KNSTRN, KPNA2, KRT17, KRT18, KRT19, KRT7, KRT8, KRT80, KRT81, KRTAP2-3, L1CAM, L3HYPDH, LACTB2, LAMB3, LAMC2, LARP6, LAYN, LBH, LDHA, LDHB, LDLR, LFNG, LGALS1, LGALS3, LHX1, LIF, LIMA1, LIMCH1, LIMD2, LIMS2, LMCD1, LMNB1, LMO4, LMO7, LMOD1, LOX, LPP, LPXN, LRATD2, LRRC17, LRRC32, LRRC75A, LRRC8A, LSAMP, LSM3, LTB, LTBP1, LUM, LY6K, LYAR, LYPD1, MACC1, MACIR, MAD2L1, MAF, MAFF, MAGEH1, MAGOH, MAL, MAL2, MALL, MAMDC2, MANF, MAP1A, MAP1LC3A, MAP1LC3B, MAP3K7CL, MATN2, MCAM, MCC, MCFD2, MCM10, MCM3, MCM7, MDH1, MDH2, MDK, MDM2, MECOM, MELK, MELTF, MEST, MFAP2, MFAP5, MFHAS1, MFSD2A, MGARP, MGLL, MGST1, MKI67, MLKL, MLLT11, MLPH, MMP1, MMP15, MMP23B, MMP7, MNS1, MOK, MORC4, MRPL1, MRPL12, MRPL13, MRPL15, MRPL16, MRPL17, MRPL18, MRPL2, MRPL22, MRPL24, MRPL3, MRPL4, MRPL40, MRPL58, MRPS14, MRPS18C, MRPS6, MRPS7, MRTO4, MSC, MSH6, MSX1, MT-ND2, MT1E, MT1F, MT1X, MT2A, MTHFD2, MTX1, MXRA8, MYBL2, MYC, MYDGF, MYEOV, MYL12A, MYL12B, MYL6, MYL9, MYO10, MYO5B, NAA20, NABP1, NANS, NASP, NAV3, NCAM1, NCAPG, NCEH1, NCF2, NCKAP5, NCOA7, NDN, NDUFA12, NDUFA9, NDUFAB1, NDUFAF4, NDUFB3, NDUFB8, NDUFC2, NECTIN4, NEDD9, NEK2, NES, NEURL3, NEXN, NFIB, NFKBIA, NFU1, NIBAN1, NIFK, NIT2, NKAIN4, NLRP1, NMB, NME1, NME4, NNAT, NNMT, NOC3L, NOG, NOP14, NOP16, NOP56, NOP58, NOPCHAP1, NPFFR2, NPM1, NPPB, NQO1, NR2F2, NREP, NRGN, NRIP3, NRP2, NRXN3, NSG1, NT5C, NT5DC2, NT5E, NTN4, NUAK2, NUCB2, NUCLEOLIN, NUDT1, NUDT5, NUF2, NUPR1, NUSAP1, NXT1, OCIAD2, ODAPH, ODC1, OLA1, OLR1, ORC6, ORMDL2, OSTF1, OTUB2, OXTR, PADI2, PAG1, PAICS, PAK1IP1, PAPPA, PARD6G, PARP1, PBDC1, PBK, PCDH10, PCDH7, PCLAF, PCMT1, PCNA, PCNT, PCSK1N, PDCD1LG2, PDCL3, PDGFA, PDGFB, PDIA3, PDLIM1, PDLIM3, PDLIM4, PDPN, PDZD11, PDZK1IP1, PEG10, PFDN2, PFKFB3, PFN1, PGK1, PHF19, PHGDH, PHLDA1, PHLDA2, PID1, PIF1, PIMREG, PITX1, PITX2, PKIB, PLAAT3, PLAAT4, PLAT, PLAU, PLAUR, PLCG2, PLCXD2, PLEK2, PLEKHH2, PLIN2, PLK1, PLLP, PLOD2, PLP2, PLPP2, PLPP4, PMAIP1, PMP22, PNMA2, PNO1, PNP, POC1A, PODXL, POLR1F, POLR1G, POLR3G, POLR3K, POPDC3, POSTN, POU2F2, POU3F3, PPARG, PPIB, PPIF, PPIH, PPIL1, PPM1H, PPME1, PPP1R14A, PPP1R15A, PPP1R7, PRADC1, PRAG1, PRC1, PRDX1, PRDX4, PRDX6, PRELID1, PRELID3B, PRICKLE2, PRIM1, PRMT1, PROCR, PROM1, PRR11, PRRX1, PRSS23, PRSS3, PSAT1, PSIP1, PSMA1, PSMA3, PSMA4, PSMA5, PSMB1, PSMB2, PSMB3, PSMB8, PSMB9, PSMC2, PSMC3IP, PSMC4, PSMD6, PSMD7, PSMD8, PSME2, PSMG1, PSRC1, PTGR1, PTN, PTPRS, PTTG1, PTX3, PUM3, PXDC1, QPCT, QPRT, RAB11FIP1, RAB27A, RAB31, RAB32, RAB33A, RAC2, RAC3, RAD23A, RAD51AP1, RALA, RAN, RANBP1, RARB, RASGRF2, RASSF4, RBBP8, RBIS, RBP1, RBP7, RCAN1, RCN3, RDH10, REEP4, REEP5, RER1, RETREG1, RFC2, RFC3, RFC5, RFLNB, RFXANK, RGCC, RGMB, RGS10, RGS20, RGS3, RGS4, RGS5, RHEX, RHOB, RHOF, RHOJ, RIN2, RIOK1, RNASEH2A, RNASEH2C, RNASET2, RND1, RND3, RPA3, RPL22L1, RPL39L, RRAD, RRAS, RRM1, RRM2, RRP15, RRP7A, RRS1, RSU1, RTCA, RTKN2, RTRAF, RTTN, RUVBL1, S100A10, S100A11, S100A13, S100A2, S100A3, S100A4, S1PR3, SAA1, SAA2, SACK1D, SAT1, SBDS, SCD, SCG5, SDC1, SDC2, SDF2L1, SEC11C, SELENOM, SELENOW, SEMA5A, SEMA7A, SERPINB2, SERPINB7, SERPINB8, SERPIND1, SERPINE1, SERPINE2, SERPINH1, SERTAD1, SERTAD4, SFN, SFRP1, SGCD, SGIP1, SGK1, SGO1, SGO2, SH2D4A, SH3KBP1, SHH, SHISA2, SHISA9, SHROOM3, SIGIRR, SIGLEC15, SIPA1L2, SIX1, SKA1, SKA2, SKA3, SKIC8, SKP1, SLC12A5, SLC16A12, SLC20A1, SLC20A2, SLC22A3, SLC25A4, SLC25A5, SLC26A2, SLC38A5, SLC3A2, SLC43A3, SLC5A3, SLC7A11, SLC7A2, SLC7A5, SLC8A1, SLITRK4, SLX9, SMAGP, SMC2, SMC3, SMC4, SMCO4, SMIM1, SMIM3, SMOX, SMURF2, SMYD3, SNAI2, SNAPC1, SNN, SNRPA1, SNRPB, SNRPD1, SNW1, SNX10, SNX7, SOCS1, SOD1, SOD2, SORBS2, SOX11, SOX4, SOX9, SPARC, SPC24, SPC25, SPDL1, SPHK1, SPINT1, SPINT2, SPNS2, SPOCD1, SPON2, SPP1, SPRY1, SQLE, SQOR, SRGN, SRI, SRM, SRPX2, SRSF3, SRSF7, SSB, SSBP1, SSBP4, SSC4D, SSR3, SSRP1, ST3GAL1, ST3GAL5, STAT1, STC1, STC2, STING1, STK38L, STMN1, STMN3, STOML2, STRAP, STX12, STXBP6, SUCLG1, SUGCT, SULF1, SULT1C4, SUPT16H, SYCE1L, SYNE1, SYNGR1, SYNPO, SYNPO2, SYT1, SYT11, SYTL2, TACC3, TACSTD2, TAF9, TAGLN, TAGLN3, TALDO1, TATDN1, TBC1D19, TBX3, TCEAL7, TCF7L1, TCHP, TCIM, TEAD4, TENT5A, TEX30, TFAP2B, TFF3, TFPI2, TGFA, TGFB2, TGFBI, TGFBR1, TGM2, TGS1, THBS2, THSD4, THUMPD3, THY1, TIMM10, TIMM8A, TIMP1, TIMP3, TK1, TLE4, TM4SF1, TM7SF2, TMEM126A, TMEM139, TMEM141, TMEM158, TMEM171, TMEM178A, TMEM18, TMEM233, TMEM237, TMEM54, TMEM70, TMEM92, TMPO, TMPRSS2, TMSB15A, TNC, TNF, TNFAIP2, TNFAIP3, TNFRSF10D, TNFRSF11B, TNFRSF12A, TNFSF10, TNIK, TNNT1, TNS1, TOP2A, TP53BP2, TP53I3, TPM2, TPRKB, TPX2, TRIB3, TRIM55, TRIP13, TRMT10C, TROAP, TRPV2, TSFM, TSPAN2, TSPAN4, TSPO, TSTD1, TTK, TTLL7, TUBA1A, TUBA1B, TUBA1C, TUBA4A, TUBB, TUBB2A, TUBB2B, TUBB4B, TUBB6, TUBG1, TUFT1, TWIST2, TXN, TXNIP, TXNRD1, TXNRD2, TYMP, TYMS, UACA, UAP1, UBB, UBE2C, UBE2L3, UBE2S, UBE2T, UCHL1, UCHL3, UCP2, UFD1, UHRF1, ULBP2, UPP1, UQCRB, UQCRC2, USP1, USP53, VAMP5, VCL, VDAC2, VDAC3, VEGFA, VEGFC, VEPH1, VIM, VPS29, VSTM1, WDR18, WDR76, WEE1, WNK4, WNT5A, WNT5B, WNT7A, WNT7B, WSB2, XRCC4, YBX3, ZBED2, ZFP36L2, ZNF22, ZNF503, ZNF581, ZNF677, ZNF703, ZNF724, ZNF880, ZNRD2, ZWINT
